Paper: PMC5564623
Gene lists read by software from the paper's tables and supplementary files (Rummagene). Names were converted to human gene symbols, whatever the organism studied; row order is not kept.

Column: oncotarget-08-48027.nxml--Gene
Genes (7): MMP9, SNAI1, GAPDH, BAX, TWIST1, BCL2L11, HDAC1
